Gene lists read by software from the paper's tables and supplementary files (Rummagene). Names were converted to human gene symbols, whatever the organism studied; row order is not kept.

Genes (42): SLC10A7, DYRK3, GADD45B, TRIB3, KLF10, ZNF354B, CD22, KCNA3, JUN, CD70, DDIT3, H4C3, PLIN2, SNAI1, UPP1, SERTAD1, CD83, ATF3, LMO1, SLAMF7, ACTN2, COMMD5, SLC39A10, FFAR2, RHOB, CAMP, TAF8, MOB3B, HSD3B7, SOWAHD, GK5, ACOT7, OASL, KBTBD8, SESN2, AIFM1, KLF4, ARID5A, TSC22D3, UTY, CREB5, SLC3A2
Column: 41392_2023_1511_MOESM2_ESM.xlsx-E6b_Regulatory_unit_top_genes-Unnamed_505
Caption: to various clusters using well-established sets of marker genes (Fig. 3c and Supplementary Data **1**)  Supplementary Data 1

Genes (44): CCL28, ZNF563, MCFD2, SWI5, ALDH18A1, ODAM, LRRC26, TTC39C, SLC25A37, CGNL1, MEIS2, CEP85L, UQCC5, KLK11, NME4, FXYD3, SYCE1L, MELTF, PEBP1, PLCB1, PRDX6, MIA, TMX4, DLX5, SIX1, TBCD, BARX2, SEC63, IVNS1ABP, TMEM123, ZNF462, OXR1, RTN1, AGBL5, NOXO1, RBP1, MEIS1, WWC1, JADE1, NFIB, NFIX, STATH, PKP2, PBX1
Column: 41392_2023_1511_MOESM2_ESM.xlsx-E6b_Regulatory_unit_top_genes-Unnamed_506
Caption: to various clusters using well-established sets of marker genes (Fig. 3c and Supplementary Data **1**)  Supplementary Data 1

Genes (47): PDPN, NINJ1, TNIP1, MTHFD2, SERPINB9, PLAUR, CTSL, TMEM176B, ASCL3, P2RX4, CAPG, ICOS, TYMP, NMUR1, SOX18, NPPC, BIRC3, SOD2, LGALS2, EFNB3, CSF1, BBC3, ITGB2, SQSTM1, RCN3, HTRA3, TIMP3, CCND2, PTBP2, CTSH, POU5F2, TRAF1, IFNAR1, PPM1N, SCML1, NFKB2, TSC22D1, AOAH, RELB, KYNU, CSF2RA, TRAT1, NFKBIA, ZNF784, CD83, NFKB1, RMDN2
Column: 41392_2023_1511_MOESM2_ESM.xlsx-E6b_Regulatory_unit_top_genes-Unnamed_507
Caption: to various clusters using well-established sets of marker genes (Fig. 3c and Supplementary Data **1**)  Supplementary Data 1

Genes (43): LAMP3, TIFAB, PLD4, ZNF675, HLA-DQB2, CFB, ACSL6, PTPRE, THBD, MBTD1, NR2F1, C1orf54, FBXO6, CD1E, CBFA2T3, HBG1, CFI, OTULINL, ZNF366, OPRL1, A1CF, HSPA4L, DRAXIN, C9orf43, SAV1, OLFM2, CD1C, P2RY10, ANKRD44, ASPA, XRRA1, FDCSP, FCMR, LYZ, DEF6, RASGRP3, ETV5, ADORA3, MAST1, TMEM114, AVIL, CALHM6, RGS10
Column: 41392_2023_1511_MOESM2_ESM.xlsx-E6b_Regulatory_unit_top_genes-Unnamed_508
Caption: to various clusters using well-established sets of marker genes (Fig. 3c and Supplementary Data **1**)  Supplementary Data 1

Genes (30): DMTF1, ATF3, HCAR1, TNS2, TMEM119, GDF7, INSR, PAQR6, VRK1, R3HDML, C1RL, MTFR2, ANGEL2, CPQ, MET, SLITRK6, ZNF683, CASD1, ZNF737, ZNF622, HEMK2, EEF1AKMT3, LMO3, CHRNA5, PLEKHN1, GPX8, NCBP3, UBC, SLC5A7, C1QTNF4
Column: 41392_2023_1511_MOESM2_ESM.xlsx-E6b_Regulatory_unit_top_genes-Unnamed_509
Caption: to various clusters using well-established sets of marker genes (Fig. 3c and Supplementary Data **1**)  Supplementary Data 1

Genes (34): PRKDC, PHF3, H2BC9, TRIP11, MAP3K4, TAX1BP1, PTPRZ1, KLHL13, LRRC24, NUDT10, DDX17, HOOK1, COPB1, H1-2, RIMS1, SETX, ZNF624, CRELD1, TUT4, KIF3C, PROCA1, VPS13C, ITGA2, TPR, GOLGB1, SMYD5, MORN3, OPHN1, MCPH1, SYNE2, RSRP1, COL4A1, TTC3, H1-4
Column: 41392_2023_1511_MOESM2_ESM.xlsx-E6b_Regulatory_unit_top_genes-Unnamed_510
Caption: to various clusters using well-established sets of marker genes (Fig. 3c and Supplementary Data **1**)  Supplementary Data 1

Genes (42): ANKH, MATK, TLR2, ITGB7, SYP, GTSF1, FHL3, RSPO3, CPLX1, PALD1, HLA-DQB2, NUBPL, GPR82, PFKFB3, NCKAP5, CRB1, TAGAP, CX3CR1, MILR1, TLR7, ABI3, CDH17, SNAI3, ZNF366, PSTPIP2, CD274, P2RY14, XCL1, CACNA2D3, TNFRSF8, ETV5, TNFRSF1B, CSF3R, NUAK2, PLXNC1, AXL, FCER1A, CLEC4F, SYCP2L, ZNF710, POU2F2, DENND1A
Column: 41392_2023_1511_MOESM2_ESM.xlsx-E6b_Regulatory_unit_top_genes-Unnamed_511
Caption: to various clusters using well-established sets of marker genes (Fig. 3c and Supplementary Data **1**)  Supplementary Data 1

Genes (44): FAM43A, SOD3, MPPED1, MYLK, RASSF6, FOXI1, KLHL23, CGREF1, FAM209A, ANXA4, CD163L1, ACTA2, PDZRN3, RHOBTB1, PXMP2, FAM209B, NCAM1, ZNF208, MRGPRF, IRAG2, ROR1, NEXN, PTCH2, ZSCAN2, HOXA4, ENC1, CNN1, EXT1, TUBB2B, LDHD, SOX4, TNFRSF11B, BANK1, LRRC31, AFG2A, PRICKLE1, MYL9, CACNA2D2, CELF5, SHROOM2, POU2AF3, PDE5A, LSM14B, ASCL3
Column: 41392_2023_1511_MOESM2_ESM.xlsx-E6b_Regulatory_unit_top_genes-Unnamed_512
Caption: to various clusters using well-established sets of marker genes (Fig. 3c and Supplementary Data **1**)  Supplementary Data 1

Genes (51): SDSL, ITGB2, DAB2, SOAT1, SLC8A1, LCP1, C3AR1, ZEB2, CPM, DMXL2, TIMP2, MPEG1, GPCPD1, NCEH1, CTSZ, FYB1, LHFPL2, CORO1C, AQP9, SIGLEC9, TFEC, CCRL2, MSN, MME, PIK3AP1, MS4A7, SRGN, NUPR1, LILRB1, PTGER4, TRIB3, ITGAX, AIF1, ADA2, CCR1, HTRA4, PLXDC2, GPNMB, CLEC12A, OSTM1, CD74, SCD, DSE, TNFSF13B, CYBB, LRP1, CSGALNACT2, PPT1, GM2A, PSAP, TFRC
Column: 41392_2023_1511_MOESM2_ESM.xlsx-E6b_Regulatory_unit_top_genes-Unnamed_513
Caption: to various clusters using well-established sets of marker genes (Fig. 3c and Supplementary Data **1**)  Supplementary Data 1

Genes (35): MATN4, ZNF257, ZNF514, PDGFA, CCDC34, POLE2, ENTREP1, FGFR4, DTD2, RCL1, MYOZ3, TMEM191C, ABI3BP, EVC, TSPAN12, CHP2, ACADL, TEFM, ZNF552, ERMARD, CHAD, ELN, ZNF324, CCDC117, CUBN, GSDMB, RPP21, ZNF554, GATD3, PLB1, ERCC6, NOMO3, KISS1, MDGA1, PLEKHA6
Column: 41392_2023_1511_MOESM2_ESM.xlsx-E6b_Regulatory_unit_top_genes-Unnamed_514
Caption: to various clusters using well-established sets of marker genes (Fig. 3c and Supplementary Data **1**)  Supplementary Data 1

Genes (49): KRT4, ACP3, MUCL1, DDX21, S100A7, S100A8, CDK11B, RTF1, DDX18, RNMT, LUZP1, AIRIM, S100A9, ACOX2, HP1BP3, PDE4C, DDX24, CLEC2B, RSRC1, NUCKS1, WDR43, UPF2, SRRM1, CLIC3, DBI, MAMDC2, RP9, CWF19L2, NAGPA, UPF3A, GON4L, MTDH, DDX46, LONRF2, EIF5B, SON, FAM177B, RALBP1, SPINK5, BHLHE41, RSPO1, ZC3H13, UBXN4, SUSD4, CLIP2, SMAP1, EIF5, ZCCHC17, MPHOSPH8
Column: 41392_2023_1511_MOESM2_ESM.xlsx-E6b_Regulatory_unit_top_genes-Unnamed_515
Caption: to various clusters using well-established sets of marker genes (Fig. 3c and Supplementary Data **1**)  Supplementary Data 1

Genes (38): ACTR8, CTSZ, CTSD, PPM1N, C1orf56, FBXO38, FAM167B, MYOC, PLCB2, TLR2, ZBTB33, CEACAM21, TIMP2, MSN, EGR1, PIEZO1, CD1C, NFKBIE, LRRC8C, AOC3, DNAJC25, STAT5A, PLEKHA8, TRAF3, RBM34, CD5, IFFO1, PEAR1, PLEKHO1, EIF4ENIF1, PNRC1, ARHGEF10L, IQGAP3, PLXND1, IKBKE, NCKAP1L, FOXRED1, FAM110B
Column: 41392_2023_1511_MOESM2_ESM.xlsx-E6b_Regulatory_unit_top_genes-Unnamed_516
Caption: to various clusters using well-established sets of marker genes (Fig. 3c and Supplementary Data **1**)  Supplementary Data 1

Genes (45): RBX1, C1D, NDUFA1, DYNLRB1, NDUFA3, H2AC8, UCP2, PIGP, NDUFAB1, UQCC5, MICOS13, MPC2, H1-2, GTF2H5, OMG, ISCA2, CIB1, NDUFV3, CHCHD5, H2BC5, YWHAE, DYNLL1, SYAP1, NDUFC1, ATP5ME, HSBP1, CHCHD1, TUBE1, CIRSR, DYNLT1, DPM3, UBL5, MICOS10, NDUFB1, ROMO1, COA3, CIAO2B, TMEM270, SCCPDH, TBCA, TMEM14B, NDUFB3, UFSP1, PFDN6, POLR2I
Column: 41392_2023_1511_MOESM2_ESM.xlsx-E6b_Regulatory_unit_top_genes-Unnamed_517
Caption: to various clusters using well-established sets of marker genes (Fig. 3c and Supplementary Data **1**)  Supplementary Data 1

Genes (50): SYNJ2, SORBS2, DUOX2, SEZ6L2, GCLC, TTC22, MUC1, KLHL21, CCDC69, TMC5, GOLPH3L, GOLM1, YPEL3, TP53I11, SLC37A1, MAGI1, JUND, SLC4A11, ZNRF1, FAM107B, ZBTB4, GPRC5A, RAB11FIP4, UEVLD, JADE2, CCDC80, SMPD4, RAB11FIP1, EZR, PXN, SLC6A6, PLXNB2, TRIM8, TBC1D1, HERC3, PTTG1IP, UBE2Q1, TXNRD1, PINK1, SPTAN1, SHROOM3, TLE5, FOXC1, ETV6, MUC16, SETD3, MUC4, CPEB4, KCNQ1, ESYT2
Column: 41392_2023_1511_MOESM2_ESM.xlsx-E6b_Regulatory_unit_top_genes-Unnamed_518
Caption: to various clusters using well-established sets of marker genes (Fig. 3c and Supplementary Data **1**)  Supplementary Data 1

Genes (46): ZNF587, SACS, LAMA3, ITGB4, GJB2, TIGD2, FSCN1, CLMB, COL17A1, FST, NARS2, FOSL1, FHIP2A, BRI3BP, PUS1, TFDP1, ZBTB8A, FERMT1, S100A2, GADD45A, S100A14, COL24A1, UBE2S, F8A1, BTBD10, SPRR1B, DMWD, AIFM2, RAB38, SLC7A4, HSD17B13, CARM1, FDX2, METAP1D, IRAK1BP1, LAMC2, LPIN1, TRIM6, ELP1, RRP9, RCC1, ODC1, HMGA2, SFXN1, GNPNAT1, MAPK8IP1
Column: 41392_2023_1511_MOESM2_ESM.xlsx-E6b_Regulatory_unit_top_genes-Unnamed_519
Caption: to various clusters using well-established sets of marker genes (Fig. 3c and Supplementary Data **1**)  Supplementary Data 1

Genes (50): PFN1, CFL1, TIMM10, SRSF3, C10orf88, SRSF2, MAT2A, TP53, INTS7, ABCE1, ITPKB, PRKDC, POU2F3, TOMM40, CYCS, ZBTB35, RBM3, RAB3C, NUP160, HNRNPA0, HMGN1, SLBP, CHCHD10, TAGLN2, TOR1A, SRSF7, ILF3, DNAJC9, TOR3A, EIF1AX, RRM2, H3-3A, POU2AF3, UBE2I, DDX21, TMEM108, PPIA, EIF5A, HIGD1A, RASD1, TRA2B, TIMM17A, RNF2, FUS, GADD45B, UCK2, CNBP, LOXL1, PRELID3B, PTMS
Column: 41392_2023_1511_MOESM2_ESM.xlsx-E6b_Regulatory_unit_top_genes-Unnamed_520
Caption: to various clusters using well-established sets of marker genes (Fig. 3c and Supplementary Data **1**)  Supplementary Data 1

Genes (42): MT1E, FMO2, CDON, GMNN, FYB2, ZNF445, MT1G, FRMD4A, APBA2, LMAN2L, BEND5, ADRA2A, TMEM45A, CYP2J2, LMO3, PAX1, SERPINB7, ZNF25, PANK1, SLC35D4, RFC5, CHP2, MT1M, EFHD1, HSPA2, ZNF577, PRR15, SULT2B1, SLC34A2, GDA, TENT5C, TSPAN12, ZNF253, CXCL6, MT1F, DNAJC12, CTSC, TACR1, PPP1R16B, TGM2, DPP4, CLCA2
Column: 41392_2023_1511_MOESM2_ESM.xlsx-E6b_Regulatory_unit_top_genes-Unnamed_521
Caption: to various clusters using well-established sets of marker genes (Fig. 3c and Supplementary Data **1**)  Supplementary Data 1

Genes (49): DNAJC16, IL6R, HPGD, AIF1L, DUSP5, DIO2, MAL, HSPA1A, FKBP4, TNFSF14, HCAR3, PAX9, EMP1, TUBB6, KRT78, FAM25A, DYRK3, KLF4, SERPINH1, HSPA1L, DNAJB1, HOPX, FOSB, ECM1, RND3, OTUD1, CSRNP1, CPPED1, SCEL, PDE4C, ATF3, FOS, VSIG10L, HSPB8, PPP1R15A, FOSL1, NEU1, GADD45A, CXCL8, CITED2, YPEL5, EIF4A3, HSPA1B, UBC, NDFIP2, PRSS27, UBB, ABLIM3, MAFF
Column: 41392_2023_1511_MOESM2_ESM.xlsx-E6b_Regulatory_unit_top_genes-Unnamed_522
Caption: to various clusters using well-established sets of marker genes (Fig. 3c and Supplementary Data **1**)  Supplementary Data 1

Genes (38): RASAL1, CAMKK2, FAT1, RNF183, ABCC4, NAIP, FASTKD5, FBXO33, SLC34A2, MT1A, BATF3, HNRNPU, MRRF, DEFB1, AKT1S1, ZNF579, PLOD1, VCAM1, TPO, NUBPL, HILPDA, FGF14, SLC25A45, IMMP2L, ZNF841, HLX, SFTPB, RNF25, SLC41A1, PUS10, BRAF, ALKBH3, PRR5L, PLIN5, IPMK, TMEM65, SNX21, NPPC
Column: 41392_2023_1511_MOESM2_ESM.xlsx-E6b_Regulatory_unit_top_genes-Unnamed_523
Caption: to various clusters using well-established sets of marker genes (Fig. 3c and Supplementary Data **1**)  Supplementary Data 1

Genes (47): CXCR4, SLC25A32, JAKMIP1, ANKH, REV3L, GZMB, PMP22, CLEC10A, PLA2G7, IKBKE, GZMH, DOCK4, CD1C, SDS, E2F3, GLI2, CD207, SACK1E, SH2D1A, ZNF525, PLAUR, SMPDL3A, EIF5A2, GSDME, EMP3, HLA-DPB1, KRT6B, SLAMF7, HLA-DQA1, RUNX3, P2RY13, CTSL, COTL1, NPNT, TTYH2, FCGR2B, CD1D, SERPINB9, ADGRE2, LGALS2, CD1E, ADAM8, AP1S2, RGCC, CACNA2D4, LIMS1, GPR132
Column: 41392_2023_1511_MOESM2_ESM.xlsx-E6b_Regulatory_unit_top_genes-Unnamed_524
Caption: to various clusters using well-established sets of marker genes (Fig. 3c and Supplementary Data **1**)  Supplementary Data 1

Genes (49): GLT1D1, PLXDC2, TGFBI, CD84, DUSP6, PTPRE, LILRB1, HMOX1, KCNMA1, ABCA1, MAF, SLC43A3, FYB1, FPR3, SLAMF8, NRROS, DSE, ADA2, ZEB2, CTSB, FTH1, FLVCR2, CD44, CD14, FTL, LIPA, RGCC, PLEKHO2, SIGLEC9, KBTBD8, MAFB, ITGAL, ADAP2, AQP9, DAB2, CCR1, CTSZ, CEBPB, FN1, LHFPL2, C5AR1, NPL, SLC1A3, APBB1IP, NCEH1, C3AR1, CPM, IRF5, PSAP
Column: 41392_2023_1511_MOESM2_ESM.xlsx-E6b_Regulatory_unit_top_genes-Unnamed_525
Caption: to various clusters using well-established sets of marker genes (Fig. 3c and Supplementary Data **1**)  Supplementary Data 1

Genes (42): SERPINA6, PHAX, APOLD1, RAD50, UPF2, NOM1, NDE1, EXOC3, SMC5, ZBED6, ZC3H13, SPIN2B, AFAP1L2, NR2F2, PROX1, SLFN12, TPR, ECM2, SETD2, BDP1, ZNF718, SRFBP1, RNF216, NRDC, HIP1, PRP4K, GOLGB1, NOVA2, MAMSTR, MCTP1, LAG3, CCDC68, SHROOM4, ABCB1, CPTP, PNN, USP40, CASP8, TMEM100, ZWILCH, TJP1, RYR3
Column: 41392_2023_1511_MOESM2_ESM.xlsx-E6b_Regulatory_unit_top_genes-Unnamed_526
Caption: to various clusters using well-established sets of marker genes (Fig. 3c and Supplementary Data **1**)  Supplementary Data 1

Genes (49): NSRP1, NUDT2, FAM133B, THRAP3, SRRM1, SCAND1, RNF214, RBM25, RBM39, RFC1, RTF1, DHX36, NKAP, TCOF1, PRRC2C, MPHOSPH8, RBM17, EIF5, RALBP1, GOLGB1, UPF2, RAD50, CDK11A, TCF25, PRPF38B, UBXN4, EIF5B, CDK11B, HMGB1, DDX46, DNMT1, RBP1, KNOP1, PRPF6, MTDH, PRKDC, ABCF1, SON, U2SURP, GPATCH2, MT3, PNN, NUCLEOLIN, TAF3, SMC1A, NAP1L4, PCLO, DDX18, DDX24
Column: 41392_2023_1511_MOESM2_ESM.xlsx-E6b_Regulatory_unit_top_genes-Unnamed_527
Caption: to various clusters using well-established sets of marker genes (Fig. 3c and Supplementary Data **1**)  Supplementary Data 1

Genes (40): ADGRG5, PEBP4, MEI1, ENAM, TNFRSF17, IGLL5, SMPDL3B, NBPF6, MZB1, SDF2L1, BFSP2, RPN2, DNAJB9, SLC67A2, QPRT, SPCS3, HLA-DOB, SOX8, FKBP11, HSP90B1, PLA2G2D, ZBP1, GNG7, PIM2, PRDX4, CD200R1L, MIXL1, CD79A, CD27, MANEA, JCHAIN, ITGB7, DERL3, FCRLA, DYNC1I1, ITM2C, EAF2, TXNDC15, MSL2, HS3ST6
Column: 41392_2023_1511_MOESM2_ESM.xlsx-E6b_Regulatory_unit_top_genes-Unnamed_528
Caption: to various clusters using well-established sets of marker genes (Fig. 3c and Supplementary Data **1**)  Supplementary Data 1

Genes (44): WFIKKN2, ZNF683, SOX8, TGFB2, PGM5, LAG3, ZNF714, FMO3, GAPT, TIMELESS, GDPGP1, IDH2, CHEK1, ACBD7, ITPR1, UBAP1L, OAZ3, STAR, GPKOW, NOC4L, GPM6A, ELAVL4, TYW2, ARHGEF1, LYPD1, GLYATL2, PGLYRP2, CCK, REEP6, TMEM255B, BLOC1S5, CCNA1, CDC20, GSTM5, RNF182, IYD, RNFT2, NCAPG2, NEK2, ZNF596, SAMM50, KRT81, RGL4, ABCD1
Column: 41392_2023_1511_MOESM2_ESM.xlsx-E6b_Regulatory_unit_top_genes-Unnamed_529
Caption: to various clusters using well-established sets of marker genes (Fig. 3c and Supplementary Data **1**)  Supplementary Data 1

Genes (50): CLU, SCARA3, PPM1L, GMDS, BARX2, FOXC1, RNF150, CITED4, PLCB1, CD46, CDC42EP1, LDLRAD3, CCL28, TFCP2L1, RARRES1, ZNF813, GJB1, NOXO1, SYNJ2, DDIT4L, TNFRSF11A, AGMAT, GLYATL2, BHLHE41, SHF, NIF3L1, ITGB4, ENAH, DDAH2, OS9, MALL, PAX6, DUSP4, SLCO2A1, NFIB, FAM171A1, PYGB, TGIF2, EPDR1, ALDH1A3, MIA, SSPN, SORBS2, PRICKLE2, WWC1, TUBA1C, SLC4A11, SOX9, MEIS1, NIPAL1
Column: 41392_2023_1511_MOESM2_ESM.xlsx-E6b_Regulatory_unit_top_genes-Unnamed_530
Caption: to various clusters using well-established sets of marker genes (Fig. 3c and Supplementary Data **1**)  Supplementary Data 1

Genes (48): ADAM28, TGFBR3, BIVM, ZMYM4, ZNF512, SMAD5, PTPRZ1, CLCA2, PBX1, ZBTB21, EIF4B, FMO3, SESN3, IL33, ECE1, ACSS3, PHF6, RBMS3, CNN3, SEC61A2, HLF, NUAK1, TRMT13, PTPRG, SLC4A4, ARL4D, EPAS1, TCF4, SETD2, NOTCH3, SOBP, RASSF9, MCTP1, NHS, DDX17, RIMS1, C21orf91, AHNAK2, CHL1, ZRANB2, FRZB, RGS17, DRAXIN, HEY1, MRTFB, AUTS2, PALM, ZFY
Column: 41392_2023_1511_MOESM2_ESM.xlsx-E6b_Regulatory_unit_top_genes-Unnamed_531
Caption: to various clusters using well-established sets of marker genes (Fig. 3c and Supplementary Data **1**)  Supplementary Data 1

Genes (34): DGKG, CRY1, LY6K, GDF10, TNNC2, TEX29, FGF7, KCNK7, DORIP1, ADGRG5, NANOS3, PMAIP1, ERCC8, SMPDL3A, FAM25A, VNN1, PRRG4, CYP2A6, SPDYE2, SLC38A2, HSPB8, H1-10, GPER1, TNFRSF12A, GLT8D2, PLEKHF1, UBE2W, WDR24, ERRFI1, PVR, TGFB3, CORO7, RRAGC, TIMM50
Column: 41392_2023_1511_MOESM2_ESM.xlsx-E6b_Regulatory_unit_top_genes-Unnamed_532
Caption: to various clusters using well-established sets of marker genes (Fig. 3c and Supplementary Data **1**)  Supplementary Data 1

Genes (47): ACOT7, ZNF354B, ZPR1, SGTB, DDIT3, KLF10, KLF4, AKIRIN2, TSC22D3, CCRL2, RHOB, NAIF1, CD83, ARID5A, SCCPDH, MRTO4, IRF7, CREB5, TAMM41, ADPRM, SNAI1, UPP1, PRAG1, KLF6, FFAR2, LGALS2, MAP1LC3B, ATF3, ARMCX1, CD58, CKMT2, H3-3B, NRBF2, PPIF, NEU1, GADD45B, TRIB3, UBC, RIPK2, SLC3A2, EIF1, SEC22C, JUN, SEMA6A, SESN2, HYAL2, OASL
Column: 41392_2023_1511_MOESM2_ESM.xlsx-E6b_Regulatory_unit_top_genes-Unnamed_533
Caption: to various clusters using well-established sets of marker genes (Fig. 3c and Supplementary Data **1**)  Supplementary Data 1

Genes (45): FER1L6, GINS3, NECAB3, DHX8, DNAJC16, LONRF1, ZNF91, ATP6V0A4, MT3, SP4, B3GALNT2, KLF9, ZNF503, RBM6, PPARA, PHYKPL, USP42, SYTL5, INPP5J, SLC2A11, MBP, TNNT2, ZNF300, FANCD2, AP5S1, ZHX1, IRAK2, WWC2, NID1, GKAP1, COX10, MYBPC3, ZNF202, MEN1, ZNG1F, XCL2, DHTKD1, ATF2, WDR72, DLX5, MAN1C1, OSR1, PI4KA, VPS13A, PLAG1
Column: 41392_2023_1511_MOESM2_ESM.xlsx-E6b_Regulatory_unit_top_genes-Unnamed_534
Caption: to various clusters using well-established sets of marker genes (Fig. 3c and Supplementary Data **1**)  Supplementary Data 1

Genes (48): C1GALT1, DOP1A, FREM2, CLK4, TUT4, TET2, ASH1L, DDX39B, SLC38A2, QSER1, ADAM28, ZMYM4, MST1, SENP7, PRP4K, CPD, ZNF638, NPIPB5, PHF3, VPS13C, ESCO1, SAMD8, CYFIP2, EYA4, CENPC, PNRC1, ARHGAP5, DDX17, ABCC4, CADPS2, RNF43, MKLN1, BLTP1, SYNE2, GPBP1, RALGAPA1, TRIP11, WWTR1, TASOR2, ZFP82, RSRP1, CHD1, MCPH1, ZNF721, CHD2, NFAT5, NCOA4, ARGLU1
Column: 41392_2023_1511_MOESM2_ESM.xlsx-E6b_Regulatory_unit_top_genes-Unnamed_535
Caption: to various clusters using well-established sets of marker genes (Fig. 3c and Supplementary Data **1**)  Supplementary Data 1

Genes (49): HAVCR2, SCD, FGR, AGPS, PAPSS2, HSD3B7, SNTB1, RETREG1, TFRC, DDX60L, CSK, UPP1, NRP1, DRAM1, TUBA1C, PKD2L1, C5AR1, SDC2, ATP6V0B, AQP9, MCUB, CTSD, ACSL1, ABCA1, LILRB4, GPR137B, EMP3, CTSL, TDP2, CSTB, CMTM3, PRNP, MAP1LC3B, RHEB, CD276, NR1H3, SOAT1, P2RX4, SMIM29, PLIN2, RTN4, CLIC4, LHFPL2, GPNMB, GRINA, OASL, INF2, NPC1, SOD2
Column: 41392_2023_1511_MOESM2_ESM.xlsx-E6b_Regulatory_unit_top_genes-Unnamed_536
Caption: to various clusters using well-established sets of marker genes (Fig. 3c and Supplementary Data **1**)  Supplementary Data 1

Genes (46): PROM1, AFAP1L1, ERF, ELK3, CTNNAL1, MAPK8IP1, ANKUB1, PRXL2C, PALLD, IPO11, HHLA2, SNRK, AQP1, SFXN3, POMT2, FZD6, UGDH, PCDH17, CCDC69, ALDH1L1, CCDC80, RUFY2, ADAMTS1, CMIP, MAP6, MEF2C, IDS, SYNE3, KALRN, TNFRSF1B, MYCT1, RRAD, SPTBN1, GIPC2, TMT1A, PLA1A, JCAD, TXNRD3, KCTD12, BASP1, ZNF438, ODAD2, CYP4Z1, F8, NQO1, LMO2
Column: 41392_2023_1511_MOESM2_ESM.xlsx-E6b_Regulatory_unit_top_genes-Unnamed_537
Caption: to various clusters using well-established sets of marker genes (Fig. 3c and Supplementary Data **1**)  Supplementary Data 1

Genes (50): JUN, PDLIM7, MFGE8, RGS1, OGN, OTUD1, SFRP4, FLNA, CXCR4, KLF10, ITGA8, ARMCX1, JUNB, CHST1, CRYAB, TMEM47, GHRL, CREB5, RERGL, ATF3, KCNMB1, COMMD5, RGS5, DDIT3, CALD1, COXFA4L2, LILRB2, ACOT7, ARID5A, ALKAL1, CNN1, ACTG2, HEXB, COX4I2, ACTA2, PTP4A3, ITGA7, FILIP1L, SLC3A2, TPM2, CCN2, FOSB, TAGLN, MYH10, PLAUR, NTRK2, RGS2, LILRB4, TCEAL5, PLN
Column: 41392_2023_1511_MOESM2_ESM.xlsx-E6b_Regulatory_unit_top_genes-Unnamed_538
Caption: to various clusters using well-established sets of marker genes (Fig. 3c and Supplementary Data **1**)  Supplementary Data 1

Genes (44): ABI3BP, COL1A1, ZNF674, COL5A2, CCN2, CLCA2, TMEM45A, ADAMTS10, INSR, GALNT6, ZNF14, GRAMD2B, BTG2, PPP6R1, RIMS1, PRKCB, B3GAT1, FILIP1L, PTP4A3, RUFY4, HOXB2, PARD3B, ANKH, FAM181A, FMO4, PPP1R16B, POSTN, CXCL2, STYK1, SHH, USP48, ITGA8, GPRASP3, SLC35D4, WNK2, SCNN1G, CHM, RBPJ, SIGLEC10, TENT5C, SLC4A4, WNT5A, ZNF263, COL1A2
Column: 41392_2023_1511_MOESM2_ESM.xlsx-E6b_Regulatory_unit_top_genes-Unnamed_539
Caption: to various clusters using well-established sets of marker genes (Fig. 3c and Supplementary Data **1**)  Supplementary Data 1

Genes (33): WNK4, CXCL12, ZC2HC1A, FAM167A, RP2, ANKK1, CPNE8, HSPA12A, TPST1, BBS2, ABCA9, FAM151B, PLCD1, MED18, CUL7, RETN, DTNA, EDC3, LZTR1, TCP11, ZFP90, FBF1, AKAP8, STX1B, COMMD9, SIM2, ZNF324, PABPC1L, KIF26B, B3GNT6, ZNF496, NRG2, CCDC184
Column: 41392_2023_1511_MOESM2_ESM.xlsx-E6b_Regulatory_unit_top_genes-Unnamed_540
Caption: to various clusters using well-established sets of marker genes (Fig. 3c and Supplementary Data **1**)  Supplementary Data 1

Genes (43): SNPH, CDKN1A, C6orf58, HSD17B2, ASCL2, PHLDA1, CCL28, KCNN4, ELF5, PRB3, ADGRG6, PKDCC, APIP, DMBT1, STATH, SSR4, LTF, CXCL17, C3orf70, LPO, ZG16B, S100A1, PRR4, AZGP1, XBP1, ELAPOR1, PHB1, NDRG2, PDCD4, SLC12A2, CAPN12, MGLL, CGNL1, ODAM, DHRS7, ADGRG2, SLC14A1, SLC13A2, GATM, DEPTOR, LYZ, PIP, LRRC26
Column: 41392_2023_1511_MOESM2_ESM.xlsx-E6b_Regulatory_unit_top_genes-Unnamed_541
Caption: to various clusters using well-established sets of marker genes (Fig. 3c and Supplementary Data **1**)  Supplementary Data 1

Genes (35): RHOF, HAS3, UBOX5, CNGA1, ME2, NOC4L, GIPC2, ZNF658, AQP10, CLP1, RFT1, GNGT2, KBTBD11, DLEU7, SKIDA1, KRT8, PRPF31, SIRPD, TMEM170B, NGFR, TPST1, PLTP, TNNI3, PKM, ACTL10, RPRM, ADAMTS15, PLCXD2, SLC3A2, HSD11B2, ACOT1, IRAG2, WNT9A, PNO1, TDRD12
Column: 41392_2023_1511_MOESM2_ESM.xlsx-E6b_Regulatory_unit_top_genes-Unnamed_542
Caption: to various clusters using well-established sets of marker genes (Fig. 3c and Supplementary Data **1**)  Supplementary Data 1

Genes (33): LRRC40, ACADL, CHAC2, CC2D1B, FAXDC2, DAPK3, EDC4, UBL4A, TBC1D24, GIN1, CIMIP2A, MS4A4E, MACROD2, ARHGEF33, ZNF256, ZNF846, ZNF169, MKRN2, SEMA4G, METTL2A, ACAD8, HSD17B7, YARS2, CCDC107, TAF1C, TMEM198, ATXN7L2, PKD2, INIP, P2RY11, ZNG1B, NOLC1, CPT1B
Column: 41392_2023_1511_MOESM2_ESM.xlsx-E6b_Regulatory_unit_top_genes-Unnamed_543
Caption: to various clusters using well-established sets of marker genes (Fig. 3c and Supplementary Data **1**)  Supplementary Data 1

Genes (40): ATP1A2, SLC30A4, ZNF16, POLR1B, ASTE1, IL19, DNMBP, AMPD1, DNTT, HMGCS2, CLCNKB, SLC6A7, USP45, ADCY5, CFH, SUSD2, SLC9A2, STMN2, TMEM171, PNPO, CYP3A4, PRKX, TMEM25, PRAG1, ZNF623, XKR4, NOVA1, BSND, MED22, FAM153A, ACADL, SCNN1B, IRAG1, SRARP, ZNF75A, KCNH2, ACVR1C, ANK2, RASD1, SRF
Column: 41392_2023_1511_MOESM2_ESM.xlsx-E6b_Regulatory_unit_top_genes-Unnamed_544
Caption: to various clusters using well-established sets of marker genes (Fig. 3c and Supplementary Data **1**)  Supplementary Data 1

Genes (38): SMARCC1, SCUBE2, LOXL4, UCKL1, PTCH2, SCN2B, GPATCH2, GNGT1, SLC2A8, NOTCH4, NTF4, AQP5, HSPBAP1, NAXD, LAMP3, PEDS1, NFATC4, PMM2, NR2F1, AGPAT2, STK17A, SLC19A1, C19orf47, GTF3C4, RMDN2, FAM114A2, PPP2R2D, SP140L, LHPP, KRT5, ZNF554, C3orf70, UBTD1, HPSE, TEX101, NAPG, SLC26A11, RNF32
Column: 41392_2023_1511_MOESM2_ESM.xlsx-E6b_Regulatory_unit_top_genes-Unnamed_545
Caption: to various clusters using well-established sets of marker genes (Fig. 3c and Supplementary Data **1**)  Supplementary Data 1

Genes (47): IRAK2, SLC2A3, APOL3, LGALS2, SLC5A7, RGL1, IER3, LILRB2, SYNE3, RBPJ, RGS2, PLXNC1, LIMD2, EPSTI1, FCER1A, ADGRE2, CALHM6, SMIM3, PDE4B, CX3CR1, NFKBID, FCGR2B, TNFRSF1B, SVOPL, APOBEC3A, NECTIN2, RUNX3, IL4I1, ADARB2, NLRP3, ARID5A, CD1E, RPH3A, EHD1, SPHK1, GCH1, GBP1, MB21D2, PFKFB3, EREG, TIPE2, FCRL4, ZNF331, CXCR4, ASGR2, PIK3R5, FCAR
Column: 41392_2023_1511_MOESM2_ESM.xlsx-E6b_Regulatory_unit_top_genes-Unnamed_546
Caption: to various clusters using well-established sets of marker genes (Fig. 3c and Supplementary Data **1**)  Supplementary Data 1

Genes (40): URB2, TST, NUDT10, CDIN1, RBMS3, NOTCH1, NINJ1, KISS1, BCAM, MCMBP, GPR87, ROM1, WDR37, PRICKLE3, CCDC142, ZNF30, SLC38A5, UPK2, BBOX1, ZFP36, CDK2, ELAPOR2, GAL3ST4, FBXO2, SLC47A2, SLC12A4, NMNAT3, NFKBIA, GALNT18, FAS, SRR, IL1R2, ICAM1, NAP1L2, DHRS11, GLS2, SLC3A2, VAV3, GPHRA, COL17A1
Column: 41392_2023_1511_MOESM2_ESM.xlsx-E6b_Regulatory_unit_top_genes-Unnamed_547
Caption: to various clusters using well-established sets of marker genes (Fig. 3c and Supplementary Data **1**)  Supplementary Data 1

Genes (36): TCERG1L, SLC37A2, PRICKLE2, NTRK2, SACK1A, TTC31, FAM120C, SOCS5, CSRNP2, SIDT1, OBI1, ZNF502, INTS6, GATD1, NXPE3, KHDC1L, TMEM210, VASN, NDRG4, MROH7, VSIG10L, SVEP1, CNR1, CDK19, ROM1, TRAF6, GOLT1A, ZNF786, TMEM132A, SEMA4C, CMYA5, MAML1, KLHL17, NME1-NME2, ARMC6, ADAMTS17
Column: 41392_2023_1511_MOESM2_ESM.xlsx-E6b_Regulatory_unit_top_genes-Unnamed_548
Caption: to various clusters using well-established sets of marker genes (Fig. 3c and Supplementary Data **1**)  Supplementary Data 1

Genes (41): CHRNA3, PRB2, DCST1, C2CD2L, SERGEF, SLC5A10, ZNF69, TLCD3A, AP4B1, AGPS, MFSD12, VAV2, ZG16B, IPO8, ZNF865, KLHL27, MMP13, LYSMD1, MAP3K10, LOXL4, LEMD2, TBC1D13, TRERF1, MBD3, WWOX, C7orf25, ATXN1L, ROR2, NBPF15, ZXDA, TGM1, LATS2, VIPR1, ZNF717, CHFR, PDE5A, LRFN1, BANK1, NRAP, ITIH4, MSX2
Column: 41392_2023_1511_MOESM2_ESM.xlsx-E6b_Regulatory_unit_top_genes-Unnamed_549
Caption: to various clusters using well-established sets of marker genes (Fig. 3c and Supplementary Data **1**)  Supplementary Data 1

Genes (38): CELA2B, ATXN3, TSPYL2, BMX, ZNF285, ACSM3, LRRC3, ATL1, SHISAL2A, TAMM41, CFP, SATB2, IL7R, ZBTB2, TMEM69, RGS18, DRD5, NAGPA, RAB3C, CD244, FGL2, CTSW, RPGRIP1, SORCS1, SIGLEC5, VPS50, MEGF9, RIPK3, PGAM4, HSPA6, MRC1, RAPSN, TNNT1, DRAXIN, SAMD13, IFI30, IMPACT, ATOSB
Column: 41392_2023_1511_MOESM2_ESM.xlsx-E6b_Regulatory_unit_top_genes-Unnamed_550
Caption: to various clusters using well-established sets of marker genes (Fig. 3c and Supplementary Data **1**)  Supplementary Data 1

Genes (44): FAM184B, ZHX2, SYCE1, NFYB, TMEM209, ZNF502, SLC25A32, NUAK1, CCDC71L, RCSD1, ID3, GPS2, CLDND1, HP, DPYD, DENND4A, BBC3, CLCA4, ERICH1, DPEP2, AVEN, RAB11FIP2, RNF8, LDOC1, VCAM1, SLAMF7, TF, MED28, GK, H1-10, NAT9, PGGT1B, LINS1, CENATAC, APOBEC3C, PELI3, NUP58, KHDC1L, COL8A2, TATDN3, HLA-G, LPIN3, LILRA2, PECR
Column: 41392_2023_1511_MOESM2_ESM.xlsx-E6b_Regulatory_unit_top_genes-Unnamed_551
Caption: to various clusters using well-established sets of marker genes (Fig. 3c and Supplementary Data **1**)  Supplementary Data 1

Genes (42): RWDD2B, APIP, SUOX, TBC1D2B, NAP1L2, SULT1E1, HMSD, TTC38, RBM7, PEAK1, ATP12A, BRAF, GDPD5, FOXA3, UBR7, PLAA, ACY3, RPUSD2, BBS2, CCNH, CEP57, CHST7, PON3, BNIPL, NIBAN1, SLC28A3, AGAP4, NUPR1, LAMC1, WDR7, SERGEF, SERPINA6, ENPP3, TBC1D23, VPREB3, KLHL23, AAGAB, RERGL, C4BPB, RAB26, SIAE, CDC73
Column: 41392_2023_1511_MOESM2_ESM.xlsx-E6b_Regulatory_unit_top_genes-Unnamed_552
Caption: to various clusters using well-established sets of marker genes (Fig. 3c and Supplementary Data **1**)  Supplementary Data 1

Genes (45): SCNN1B, FOSL1, DAPK3, FBXO32, ARL4C, TMEM40, LPIN1, H2BC26, PLEKHG4B, ZNF628, KLC3, NIPAL1, SLC39A13, DUSP14, SPSB3, AVPI1, TMEM61, CTC1, TTC34, IL2RG, CITED2, DAGLB, TENT5B, NFXL1, TMPRSS11B, FOXE1, IL23A, BPGM, H1-2, PCID2, FAM25A, EPS8L1, STOX2, H2AC6, MUC21, SGTA, PRSS8, NCOR2, H2AC25, ECM1, SPNS2, KRT80, TMPRSS11E, TMPRSS2, OSER1
Column: 41392_2023_1511_MOESM2_ESM.xlsx-E6b_Regulatory_unit_top_genes-Unnamed_553
Caption: to various clusters using well-established sets of marker genes (Fig. 3c and Supplementary Data **1**)  Supplementary Data 1

Genes (46): LDB2, CNTLN, LTF, EBF1, MSRB3, CSTF2T, CSRP2, PLAC9, IGFBP7, ZNF124, SERPINI1, LIFR, SPRY1, COX7A1, RPS6KA2, ASAP1, COXFA4L2, ADCY4, SLC39A10, CLIC2, F8, CAV1, OLFML2A, GPIHBP1, ADM5, CAPN11, MFGE8, LHFPL6, RERGL, PTP4A3, RGS5, ERG, COX4I2, MUC7, TGFBR3, ZNF521, RNF125, FRZB, NPDC1, PEAR1, EMCN, RAPGEF3, CD34, CAVIN3, ID3, ARHGAP31
Column: 41392_2023_1511_MOESM2_ESM.xlsx-E6b_Regulatory_unit_top_genes-Unnamed_554
Caption: to various clusters using well-established sets of marker genes (Fig. 3c and Supplementary Data **1**)  Supplementary Data 1

Genes (51): H2AC20, CCT6A, ITGA4, TEDC2, PLXNC1, BYSL, PSMG1, FRG1, CEBPZ, GTF2F2, NME1, PARP1, HSP90AB1, SENP1, PGAM1, GAPDH, NOP16, PUS7, DEK, XRCC5, GINS2, TUBA4A, C10orf88, CENPO, PAICS, MAGOH, RAD51, KRT5, RUNX3, NOP58, TASL, S100A2, WDR43, POLR1G, HMGB1, ENO1, RFTN1, H1-5, CLSPN, TIMM8A, H1-4, NDUFA9, NUCLEOLIN, DDX18, RBFA, CCT2, EXOSC7, RAN, PA2G4, NASP, SUPT16H
Column: 41392_2023_1511_MOESM2_ESM.xlsx-E6b_Regulatory_unit_top_genes-Unnamed_555
Caption: to various clusters using well-established sets of marker genes (Fig. 3c and Supplementary Data **1**)  Supplementary Data 1

Genes (45): MBTPS2, NFATC1, HIVEP3, CNTNAP3, RYBP, NF2, TCERG1L, ZNF445, FNBP1L, ASPRV1, ATP7A, EFNA1, SLC29A3, ZSCAN32, KCTD2, STRA6, WNT5B, MARK1, RIPK1, GNMT, PTGER3, TMEM150B, PCTP, LPAR1, CACNB1, TNKS, GPR75-ASB3, ZNF641, CLEC16A, ZNF136, MARF1, CRYBG3, TRIM39, KPNA3, TWIST1, PRUNE1, CYTH3, AGBL3, CHD1, GLCE, TXNDC11, NCMAP, MARVELD2, TMEM198, ARHGAP28
Column: 41392_2023_1511_MOESM2_ESM.xlsx-E6b_Regulatory_unit_top_genes-Unnamed_556
Caption: to various clusters using well-established sets of marker genes (Fig. 3c and Supplementary Data **1**)  Supplementary Data 1

Genes (37): MORF4L2, EMC2, ZNF264, SKP1, HIBADH, VDAC3, PRDX3, MGST1, TSPAN2, LKAAEAR1, C4orf33, TSPYL5, PTCH2, CCZ1B, RARS1, TUT4, CCT8, MEAF6, TAFA2, CHMP5, ANXA7, SH3YL1, SOD3, DTWD1, IPO11, PPA2, S100B, HMGN2, NIPSNAP2, NIPSNAP3A, MRE11, PSPH, SRP9, SCLY, CALM2, EIF4E, UGP2
Column: 41392_2023_1511_MOESM2_ESM.xlsx-E6b_Regulatory_unit_top_genes-Unnamed_557
Caption: to various clusters using well-established sets of marker genes (Fig. 3c and Supplementary Data **1**)  Supplementary Data 1

Paper: PMC10256976 (part 11 of 42)
